Paper: PMC3572007 (part 1 of 2)
Source: Rummagene, which extracts columns of genes from supplementary tables. Genes are given as human symbols even where the study used another organism, and not in the table's order.

Column: pone.0056334.s006.xls-Ago1-Gene_Symbol
Caption: in KASUMI-1 and NB4 cells using different target prediction algorithms (TargetScan, PicTar and miRanda) (**Tables S2**)  Identification of KEGG pathways associated with Ago-protein bound mRNAs and miRNAs in KASUMI-1 cell line. mRNAs associated to Ago1, 2, 3, and 4 as well as mRNAs identified in total RNA are given with identified KEGG pathways in each spreadsheet. miRNA binding sites identified by at least two of the three used algorithms (TargetScan, PicTar, MiRanda) are given.(XLS)  Click here for additional data file
Genes (183): AHCY, ALAS1, ALG3, AP2S1, ARHGDIB, ATF4, ATP5F1C, ATP5MC1, ATP5MC2, ATP5ME, ATP5MG, ATP6V0B, BTK, CCND2, CD34, CD74, CD81, CDC20, CDK4, CFD, CHERP, CISH, COMT, CORO1A, COX6A1, COX7C, COX8A, CTSA, CTSG, CYBA, CYC1, DCPS, DCXR, DDB1, DGKZ, DHCR7, DPAGT1, DUSP2, DUSP6, ECH1, EIF4B, ELANE, ELOB, ELOC, ERP29, EXOSC4, EXOSC5, FABP5, FARSA, FAU, FDFT1, FOSL1, GANAB, GFUS, GGA1, GNA15, GPX1, GPX4, GSN, GSTO1, GSTP1, GYPC, HCLS1, HEXA, HGS, HHEX, HNRNPA1, HSD17B10, ICAM3, IFITM1, IL2RG, ITPK1, KIT, LDHA, LSM2, LSM7, LYPLA2, MAN2B1, MBOAT7, MCM2, MCM5, MFNG, MICB, MIF, MPO, NDUFA2, NDUFA7, NDUFS7, NDUFS8, NME4, OXA1L, P4HB, PFN1, PGLS, PLEKHO2, PLTP, POLR2G, POLR2I, PPP2R1A, PSMB2, PSMB3, PSMB4, PSME1, PSME2, PTGS1, RAC2, RASSF1, RHOG, RNF41, RPL10, RPL10A, RPL12, RPL13, RPL13A, RPL15, RPL17, RPL18, RPL19, RPL23A, RPL27, RPL27A, RPL28, RPL29, RPL3, RPL30, RPL31, RPL32, RPL34, RPL35, RPL35A, RPL36, RPL37, RPL38, RPL39, RPL41, RPL7, RPL8, RPL9, RPLP0, RPLP1, RPLP2, RPS10, RPS11, RPS12, RPS13, RPS15, RPS15A, RPS16, RPS18, RPS19, RPS20, RPS21, RPS25, RPS26, RPS27, RPS28, RPS29, RPS3A, RPS5, RPS7, RPS9, RXRB, SEC61B, SERPINB1, SF3A2, SF3B4, SLC25A6, SNRPA, SNU13, SSR4, TALDO1, TK1, TNFRSF1A, TSPO, TUBB4B, TUBB6, TXNL4A, UBA52, UBE2C, VAMP8, VAV3, VPS28, ZYX

Column: pone.0056334.s006.xls-Ago2-Gene_Symbol
Genes (176): ABCC1, ACVR1B, ADSL, AP2S1, APEX1, APIP, ARHGDIB, ATF4, ATP5F1A, ATP5F1C, ATP5MC2, ATP6V0E1, BCAT2, BTK, CA2, CASP8, CAT, CCND2, CCNG1, CD34, CD74, CDC23, CDC25A, CDKN1B, CFD, CHEK2, CHERP, CHKA, COMT, CORO1A, CPT2, CREB3L2, CTSA, CTSC, CTSG, CYBA, DCPS, DDIT4, DGKZ, DUSP2, DUSP6, DUSP7, E2F5, ECH1, EIF4B, ELANE, ELMO1, ELOC, ERP29, ETS2, EXOSC10, FABP5, FAU, FDFT1, FOSL1, FRAT2, FUT4, GAB2, GALC, GALNT1, GALNT3, GART, GMPR2, GNAQ, GNPTAB, GPX1, GSN, GTF2E1, HCLS1, HERPUD1, HHEX, HNRNPA1, HPRT1, HSPA8, HSPD1, IDI1, INPP5D, IRAK3, KARS1, KIT, LCP2, LDHA, LDLR, LIPT1, LTA4H, M6PR, MACROH2A1, MAN2B1, MAP3K5, MAT2A, MCM5, ME2, MICB, MPO, MSMO1, MTHFD2, MYC, NDUFA7, NDUFB5, NDUFC1, NFYA, NIT2, NRXN2, OXA1L, PARD3, PEX13, PEX5, PLEKHO2, PLTP, PPA1, PRIM1, PRKCB, PRKDC, PRUNE1, PSAT1, PTEN, RAC2, RNF41, RPL13, RPL13A, RPL15, RPL17, RPL18, RPL23A, RPL24, RPL27A, RPL28, RPL3, RPL30, RPL31, RPL35, RPL35A, RPL41, RPL7A, RPL8, RPLP0, RPLP1, RPLP2, RPS12, RPS13, RPS20, RPS25, RPS26, RPS27, RPS28, RPS3, RPS3A, RUNX1, RUNX1T1, RXRB, SEC31A, SERPINB1, SF3B4, SH2B3, SKP2, SLC27A2, ST3GAL5, STAM, TAOK3, TBL1XR1, TGFBR2, TLR2, TNFRSF1A, TUBB4B, TXNL4A, U2SURP, UBA52, UBE2G2, VAMP7, VAMP8, VAV3, VDAC1, VPS28, WARS1, XBP1, ZNF274

Column: pone.0056334.s006.xls-Ago3-Gene_Symbol
Genes (174): ADK, ADSL, AP2S1, ARHGDIB, ATF4, ATP5F1A, ATP5F1C, ATP5F1E, ATP5MC2, ATP5ME, ATP5MF, ATP5MG, ATP5PD, ATP5PO, BUB3, CASP8, CCND2, CD74, CD81, CDC25A, CFD, COMT, CORO1A, COX5B, COX6A1, COX6C, COX7C, COX8A, CS, CTSA, CTSG, CYB5R3, CYBA, CYC1, DCXR, DDIT4, DGUOK, DHCR7, DUSP6, EIF4B, ELANE, ELOC, ERP29, FAU, FDFT1, GNG5, GPX4, GSN, GSTO1, GSTP1, GYPC, HNRNPA1, HSD17B10, HSPA8, HUWE1, IDI1, IFITM1, IMPDH2, ITPK1, JUND, KIT, LDHA, LSM7, LTA4H, MAN2B1, MARCKSL1, MPO, MYC, NDUFA2, NDUFA3, NDUFAB1, NDUFB2, NDUFC1, NDUFC2, NDUFS8, P4HB, PAX8, POLR2L, PRDX6, PRKCSH, PSMB2, PSMB3, PSMB4, PSME2, PUF60, RAC2, RPL10, RPL10A, RPL12, RPL13, RPL13A, RPL15, RPL17, RPL18, RPL19, RPL22, RPL23A, RPL24, RPL26L1, RPL27, RPL27A, RPL28, RPL29, RPL3, RPL30, RPL31, RPL32, RPL34, RPL35, RPL35A, RPL36, RPL37, RPL38, RPL39, RPL41, RPL6, RPL7, RPL7A, RPL8, RPL9, RPLP0, RPLP1, RPLP2, RPS10, RPS11, RPS12, RPS13, RPS15, RPS15A, RPS16, RPS17, RPS18, RPS19, RPS2, RPS20, RPS21, RPS23, RPS24, RPS25, RPS26, RPS27, RPS27A, RPS28, RPS29, RPS3, RPS3A, RPS5, RPS7, RPS8, RPS9, SEC61B, SERPINB1, SF3B4, SHMT2, SLC25A6, SNRPA, SNRPD3, SNRPF, SNU13, SSR4, TGFBR2, TSPO, TUBB, TUBB4B, TUBB6, TXNL4A, UBA52, UBE2C, UROD, VAMP8, VDAC2, VTI1B, XBP1, YBX3

Column: pone.0056334.s006.xls-Ago4-Gene_Symbol
Genes (127): ABCC1, ADSL, AP3D1, ARHGDIA, ARHGDIB, ARHGEF2, ATF4, ATP5F1A, ATP5F1C, ATP5F1E, ATP5MC1, ATP5ME, ATP5MG, CAMKK2, CCND2, CD74, CD81, COMT, CORO1A, COX6A1, COX6C, COX7C, CYC1, DCXR, DDIT4, DHCR7, DUSP6, ECH1, EIF4B, ELANE, FABP5, FAU, GALNT1, GNG5, GNPTAB, GSN, GSTO1, GSTP1, HHEX, HNRNPA1, HUWE1, ITPK1, KIT, LDHA, LSM7, LTA4H, MAN2B1, MBOAT7, MCM5, MFNG, MPO, NDUFA2, NME4, OXA1L, P4HB, PDPK1, PGLS, PLEKHO2, PLTP, PRDX6, PRKCSH, PSMB2, PSME2, RAC2, RHOG, RPL10, RPL12, RPL13, RPL13A, RPL15, RPL17, RPL18, RPL19, RPL23A, RPL24, RPL27, RPL27A, RPL28, RPL29, RPL3, RPL31, RPL32, RPL34, RPL35, RPL35A, RPL36, RPL38, RPL39, RPL6, RPL7A, RPL8, RPLP0, RPLP1, RPLP2, RPS10, RPS11, RPS12, RPS13, RPS15, RPS15A, RPS16, RPS17, RPS19, RPS2, RPS20, RPS21, RPS25, RPS26, RPS28, RPS29, RPS4X, RPS7, RPS8, RPS9, RPSA, RUNX1T1, SEC61B, SERPINB1, SF3A2, SF3B4, SHMT2, SNRPA, SNU13, TUBB6, TXNL4A, UBA52, VAMP8

Column: pone.0056334.s006.xls-total-Gene_Symbol
Genes (1593): AARS1, ABCB7, ABCC1, ABCC4, ABCD3, ABCD4, ABL1, ACAA1, ACAA2, ACACA, ACADM, ACADVL, ACAP2, ACAT1, ACAT2, ACIN1, ACLY, ACO1, ACO2, ACOT7, ACP1, ACP6, ACSL3, ACSL5, ACTB, ACTG1, ACTN1, ACVR1B, ACY1, ACYP1, ADA, ADAM17, ADAR, ADH5, ADI1, ADIPOR1, ADIPOR2, ADK, ADO, ADPGK, ADSL, ADSS2, AGA, AGK, AGPAT1, AGPAT2, AHCY, AHCYL1, AK2, AKR1A1, AKR1B1, ALAS1, ALCAM, ALDH18A1, ALDH3A2, ALDH5A1, ALDH6A1, ALDH7A1, ALDH9A1, ALDOA, ALG13, ALG3, ALG5, ALG8, AMD1, AMFR, AMPD2, ANAPC1, ANAPC10, ANAPC13, ANPEP, AP2A2, AP2B1, AP2M1, AP2S1, AP3B1, AP3D1, AP3S1, AP3S2, APAF1, APC, APEX1, APH1A, APIP, APP, APPL1, APRT, ARAF, ARAP2, ARF1, ARF6, ARFGAP1, ARFGAP2, ARFGAP3, ARHGDIA, ARHGDIB, ARHGEF12, ARHGEF2, ARHGEF6, ARHGEF7, ARPC1B, ARPC2, ARPC3, ARPC4, ARPC5, ARPC5L, ASAH1, ATF2, ATF4, ATF6, ATG12, ATG3, ATG4B, ATG5, ATIC, ATM, ATP1A1, ATP1B3, ATP2A2, ATP2A3, ATP2B1, ATP5F1A, ATP5F1B, ATP5F1C, ATP5F1D, ATP5F1E, ATP5MC1, ATP5MC2, ATP5MC3, ATP5ME, ATP5MF, ATP5MG, ATP5PB, ATP5PD, ATP5PF, ATP5PO, ATP6AP1, ATP6V0B, ATP6V0C, ATP6V0D1, ATP6V0E1, ATP6V0E2, ATP6V1A, ATP6V1B2, ATP6V1D, ATP6V1E1, ATP6V1F, ATP6V1G1, ATP6V1H, ATR, AURKA, B2M, B4GALT3, B4GALT5, BAG1, BAG2, BCAP31, BCAS2, BCKDHA, BCL10, BCL2, BCL2L1, BCR, BDH2, BECN1, BID, BIRC2, BIRC5, BLM, BNIP1, BRCA1, BST1, BUB1, BUB1B, BUB3, BUD23, BUD31, C1D, CA2, CAB39, CACNG4, CACYBP, CAD, CALM1, CALR, CAMK2G, CAMKK2, CANT1, CANX, CAPN2, CARS1, CARS2, CASP3, CASP6, CASP7, CASP8, CAT, CCL5, CCNA2, CCNB1, CCNB2, CCND2, CCND3, CCNE1, CCNE2, CCNG1, CCNG2, CCNH, CD164, CD2AP, CD33, CD34, CD44, CD46, CD47, CD55, CD58, CD63, CD74, CD81, CD99, CDC16, CDC20, CDC23, CDC25A, CDC25B, CDC27, CDC34, CDC40, CDC42, CDC5L, CDC6, CDC7, CDIPT, CDK2, CDK4, CDK7, CDKN1B, CDKN2C, CEPT1, CERK, CES2, CETN2, CFD, CFL1, CHEK1, CHEK2, CHERP, CHKA, CHMP1B, CHMP2A, CHMP2B, CHMP4A, CHMP5, CHPF2, CHPT1, CHRNB2, CHSY1, CHUK, CISH, CKB, CKS1B, CLDN10, CLDN15, CLTA, CLTB, CLTC, CMPK1, CNOT1, CNOT2, CNOT6, CNOT7, CNOT8, CNOT9, COASY, COLGALT1, COMT, COQ2, CORO1A, COX10, COX11, COX15, COX17, COX4I1, COX5A, COX5B, COX6A1, COX6B1, COX6C, COX7A2, COX7A2L, COX7B, COX7C, COX8A, COXFA4, CPOX, CPT1A, CPT2, CREB3L2, CRKL, CRY1, CS, CSF3R, CSGALNACT2, CSK, CSNK1A1, CSNK1D, CSNK1E, CSNK1G2, CSNK2A1, CSNK2A2, CSNK2B, CST3, CTBP1, CTBP2, CTNNA1, CTNNB1, CTNNBIP1, CTNNBL1, CTPS1, CTSA, CTSB, CTSC, CTSG, CUL1, CUL2, CUL3, CUL4A, CUL4B, CUL5, CYB5R3, CYBA, CYC1, CYCS, CYFIP1, CYP51A1, DAD1, DAG1, DARS1, DBF4, DBI, DBT, DCK, DCLRE1C, DCP1A, DCP2, DCPS, DCTD, DCTN2, DCTN6, DCXR, DDIT4, DDOST, DDX23, DDX3X, DDX42, DDX46, DDX5, DEGS1, DERA, DERL1, DGAT1, DGKD, DGKZ, DGUOK, DHCR24, DHCR7, DHFR, DHRS3, DHX15, DHX16, DIAPH1, DIAPH2, DLAT, DLD, DLG1, DNAH3, DNAJA1, DNAJA2, DNAJB1, DNAJB12, DNAJC1, DNASE2, DNM1L, DNMT1, DOCK2, DOLPP1, DPAGT1, DPM1, DPM3, DUSP14, DUSP3, DUSP6, DUSP7, DUT, DVL1, DVL3, DYNC1H1, DYNC1I2, DYNC1LI1, DYNC1LI2, DYNLL1, E2F1, E2F3, E2F4, EBP, ECH1, ECHS1, ECI1, ECI2, EDC4, EDEM1, EGLN2, EHD1, EI24, EIF2AK1, EIF2S1, EIF3E, EIF4A3, EIF4B, EIF4E, EIF4E2, EIF4EBP1, EIF4G1, EIF4G2, EIF4G3, ELANE, ELK1, ELMO1, ELOB, ELOC, ELOVL5, ENDOG, ENGASE, ENO1, ENOPH1, ENTPD4, ENTPD6, EP300, EPB41L2, EPRS1, EPS15, ERBIN, ERCC1, ERCC5, ERP29, ESPL1, ETS2, EXOC3, EXOC7, EXOSC10, EXOSC2, EXOSC4, EXOSC5, EXOSC7, EXOSC8, EXOSC9, EXTL2, EZR, FABP5, FADS1, FADS2, FAH, FANCL, FARSA, FASN, FAU, FBXO5, FBXW11, FDFT1, FDPS, FECH, FEN1, FGFR1, FH, FLAD1, FLNB, FOLR1, FOXO3, FRAT1, FRAT2, FTH1, FTL, FUT4, FZD6, FZR1, GAA, GAB2, GABARAP, GABARAPL2, GADD45A, GADD45B, GALC, GALNT1, GALNT11, GALNT14, GALNT2, GALNT7, GAMT, GANAB, GAPDH, GART, GBE1, GCAT, GCDH, GCLC, GFUS, GGA1, GGA3, GGCT, GGH, GGPS1, GIT1, GIT2, GLA, GLB1, GLG1, GLO1, GLS, GLUD1, GLUD2, GLUL, GM2A, GMDS, GMPR2, GMPS, GNA15, GNAI1, GNAI2, GNAI3, GNAQ, GNAS, GNB1, GNB2, GNG10, GNG5, GNPAT, GNPDA1, GNPTAB, GNS, GOSR1, GOT1, GOT2, GPAA1, GPD1L, GPI, GPX1, GPX4, GPX7, GRB2, GRHPR, GRK6, GSK3A, GSN, GSS, GSTA4, GSTK1, GSTM3, GSTP1, GTF2A2, GTF2B, GTF2E1, GTF2F1, GTF2H1, GTF2H3, GTF2H5, GTF2IRD1, GTSE1, GUK1, GUSB, GYPC, H2AX, H2AZ1, H2AZ2, HACD1, HACD2, HADHA, HADHB, HARS1, HARS2, HCCS, HCLS1, HDAC1, HDAC2, HERC1, HERC2, HERPUD1, HEXA, HEXB, HGS, HGSNAT, HIBCH, HIF1A, HK1, HK2, HLA-A, HLA-B, HLA-C, HLA-E, HLA-F, HLA-G, HMBS, HMGB1, HMGCL, HMGCR, HMGCS1, HMMR, HMOX2, HNRNPA1, HNRNPA3, HNRNPC, HNRNPK, HNRNPM, HNRNPU, HPRT1, HS2ST1, HSD17B10, HSD17B12, HSD17B4, HSD17B7, HSD17B8, HSP90AA1, HSP90AB1, HSP90B1, HSPA1A, HSPA4, HSPA5, HSPA8, HSPA9, HSPB1, HSPD1, HSPG2, HSPH1, HTRA2, HUWE1, HYOU1, IARS1, IARS2, ICA1, ICAM3, ID2, IDE, IDH1, IDH2, IDH3A, IDH3B, IDH3G, IDI1, IDS, IFITM1, IFNGR1, IFNGR2, IGF1R, IGF2R, IL2RG, IL6ST, ILK, IMPA1, IMPA2, IMPDH1, IMPDH2, INPP5A, INPP5D, INPP5E, INSR, IQGAP1, IQGAP2, IRAK1, IRAK3, IRS2, ITGA4, ITGA5, ITGAE, ITGAV, ITGB1, ITGB2, ITPA, ITPK1, ITPR1, JAK1, JAM3, JUN, JUND, JUP, KARS1, KAT2A, KCNN4, KDELR2, KDSR, KEAP1, KIDINS220, KIT, KLHL9, KMT5B, KRAS, KYAT3, LAMP1, LAMP2, LAMTOR3, LAP3, LAPTM4A, LAPTM4B, LAPTM5, LARS1, LARS2, LCMT1, LCP2, LDHA, LDHB, LDLR, LIG1, LIPA, LIPT1, LMAN2, LPCAT1, LPGAT1, LSM1, LSM2, LSM3, LSM4, LSM5, LSM6, LSM7, LSS, LTA4H, LYN, LYPLA1, LYPLA2, M6PR, MACROH2A1, MAD2L1, MAGED1, MAGOH, MAML1, MAN1A1, MAN1B1, MAN2A1, MAN2A2, MAN2B1, MAN2B2, MANBA, MAP2K1, MAP2K2, MAP2K3, MAP3K3, MAP3K4, MAP3K5, MAP3K7, MAP4K4, MAPK14, MAPK9, MAPKAPK2, MAPKAPK3, MAPKAPK5, MARCKSL1, MAT2A, MAT2B, MAX, MBD4, MBOAT7, MBTPS1, MCCC1, MCCC2, MCM2, MCM3, MCM4, MCM5, MCM6, MCM7, MDH1, MDH2, ME2, MEF2C, MFNG, MGAT1, MGAT2, MGRN1, MGST2, MGST3, MICB, MIF, MINPP1, MKNK1, MKNK2, MLH1, MMUT, MNAT1, MPHOSPH6, MPO, MPST, MPV17, MRC2, MRPL13, MSH2, MSH6, MSMO1, MSN, MTHFD1, MTHFD2, MTMR1, MTMR2, MTR, MTREX, MUTYH, MVK, MYC, MYD88, MYH9, MYL12A, MYL12B, MYL6, MYL6B, NADK, NADSYN1, NAE1, NAGA, NAGK, NAMPT, NANS, NARS1, NARS2, NBN, NCBP2, NCF4, NCK1, NCK2, NCKAP1L, NCOA4, NCOR2, NDST2, NDUFA1, NDUFA2, NDUFA3, NDUFA5, NDUFA6, NDUFA7, NDUFA8, NDUFA9, NDUFAB1, NDUFB1, NDUFB2, NDUFB3, NDUFB4, NDUFB5, NDUFB6, NDUFB7, NDUFB8, NDUFC1, NDUFC2, NDUFS1, NDUFS2, NDUFS3, NDUFS4, NDUFS5, NDUFS6, NDUFS7, NDUFS8, NDUFV1, NDUFV2, NFE2L2, NFKBIA, NFYA, NFYB, NFYC, NGLY1, NIT2, NLRX1, NME1, NME4, NME7, NNT, NPC2, NPLOC4, NR3C1, NSD2, NSF, NSFL1C, NT5C, NT5C2, NUCLEOLIN, NUDT2, NUDT9, OAT, ODC1, ORC1, ORC3, ORC4, ORC5, ORC6, OS9, OXA1L, OXCT1, OXSM, P4HA1, P4HB, PAFAH1B1, PAFAH1B3, PAICS, PAK2, PAK4, PANK2, PANK4, PAPOLA, PAPOLG, PAPSS1, PAPSS2, PARD3, PARK7, PARN, PARP1, PARP2, PARP4, PCBP1, PCCB, PCK2, PCNA, PDCD6IP, PDE4C, PDE8A, PDGFC, PDHA1, PDHB, PDIA3, PDIA4, PDIA6, PDSS1, PDXK, PER2, PEX16, PEX3, PEX5, PFAS, PFKFB3, PFKL, PFKP, PFN1, PGAM1, PGD, PGF, PGK1, PGLS, PGM1, PGS1, PHGDH, PHKA1, PHKA2, PHYH, PI4KA, PI4KB, PIAS1, PIGC, PIGF, PIGG, PIGK, PIGP, PIGT, PIK3C2A, PIK3C2B, PIK3C3, PIK3CB, PIK3CD, PIK3R1, PIK3R4, PIKFYVE, PIN1, PIP4K2A, PIP4K2B, PKM, PLAU, PLCB2, PLCG1, PLCG2, PLEKHO2, PLOD3, PLTP, PMAIP1, PNPO, POLA1, POLA2, POLB, POLD1, POLD2, POLD3, POLE, POLE2, POLE3, POLR1B, POLR1C, POLR1D, POLR2B, POLR2C, POLR2D, POLR2E, POLR2F, POLR2G, POLR2H, POLR2I, POLR2J, POLR2J2, POLR2K, POLR2L, POLR3C, POLR3K, POMP, PPA1, PPA2, PPAT, PPCS, PPID, PPIE, PPIF, PPIH, PPM1B, PPM1D, PPP1CA, PPP1CB, PPP1CC, PPP1R12A, PPP2CA, PPP2CB, PPP2R1A, PPP2R1B, PPP2R2A, PPP2R5A, PPP2R5C, PPP2R5E, PPP3CA, PPP3CB, PPT1, PQBP1, PRCP, PRDM4, PRDX1, PRDX6, PREB, PRIM1, PRKACB, PRKAR1A, PRKAR2A, PRKCA, PRKCB, PRKCI, PRKCQ, PRKCSH, PRKDC, PRNP, PRPF18, PRPF19, PRPF31, PRPF38B, PRPF4, PRPF40A, PRPF6, PRPF8, PRPS1, PRPS2, PRUNE1, PSAP, PSAT1, PSEN1, PSENEN, PSMA1, PSMA2, PSMA3, PSMA4, PSMA5, PSMA6, PSMA7, PSMB1, PSMB10, PSMB2, PSMB3, PSMB4, PSMB5, PSMB6, PSMB7, PSMC1, PSMC2, PSMC3, PSMC4, PSMC5, PSMC6, PSMD1, PSMD11, PSMD12, PSMD13, PSMD14, PSMD2, PSMD4, PSMD6, PSMD7, PSMD8, PSME1, PSME2, PSME3, PSME4, PSMF1, PSPH, PTDSS1, PTDSS2, PTEN, PTGER1, PTGER4, PTGS1, PTK2, PTPN11, PTPN6, PTPN7, PTPRC, PTPRF, PTTG1, PUF60, PXMP2, PYCARD, PYGB, PYGL, QDPR, QPRT, RAB11A, RAB11FIP2, RAB22A, RAB4A, RAB5A, RAB5C, RAB7A, RAB8A, RAC1, RAC2, RAD21, RAD23A, RAD23B, RAD51C, RAF1, RALB, RALBP1, RAP1A, RAPGEF2, RARS1, RASA1, RB1, RBL2, RBM22, RBM25, RBM8A, RBMX, RBPJ, RBX1, RCHY1, RCOR1, RDH11, RDX, RELA, RET, RFC1, RFC2, RFC3, RFC4, RFC5, RFK, RFX5, RHEB, RHOA, RHOD, RHOG, RHOQ, RIPK2, RNASEH1, RNASEH2A, RNASEH2B, RNF5, RNF7, RO60, ROBO1, ROCK1, RPA1, RPA2, RPA3, RPIA, RPL10, RPL10A, RPL11, RPL12, RPL13, RPL13A, RPL14, RPL15, RPL17, RPL18, RPL19, RPL21, RPL22, RPL23, RPL23A, RPL24, RPL26, RPL26L1, RPL27, RPL27A, RPL28, RPL29, RPL3, RPL30, RPL31, RPL32, RPL34, RPL35, RPL35A, RPL36, RPL36A, RPL36AL, RPL37, RPL37A, RPL38, RPL39, RPL4, RPL41, RPL5, RPL6, RPL7, RPL7A, RPL8, RPL9, RPLP0, RPLP1, RPLP2, RPN1, RPN2, RPS10, RPS11, RPS12, RPS13, RPS15, RPS15A, RPS16, RPS17, RPS18, RPS19, RPS2, RPS20, RPS21, RPS23, RPS24, RPS25, RPS26, RPS27, RPS27A, RPS27L, RPS28, RPS29, RPS3, RPS3A, RPS4X, RPS5, RPS6, RPS6KA4, RPS6KB1, RPS7, RPS8, RPS9, RPSA, RRM1, RRM2, RSL24D1, RUFY1, RUNX1, RUNX1T1, RUVBL1, RXRB, S1PR4, SAE1, SAR1A, SAR1B, SART1, SAT1, SC5D, SCD, SCP2, SDHA, SDHB, SDHC, SDHD, SEC11A, SEC13, SEC22B, SEC23A, SEC23B, SEC24A, SEC24B, SEC24C, SEC31A, SEC31B, SEC61A1, SEC61B, SEC61G, SEC62, SEC63, SEL1L, SEMA4A, SEMA4C, SEMA4D, SEPHS1, SEPHS2, SERPINB1, SERPINB6, SETD1B, SETD2, SETDB1, SF3A1, SF3A2, SF3A3, SF3B1, SF3B2, SF3B3, SF3B4, SF3B5, SFN, SH2B3, SH3GL1, SH3GLB1, SHC1, SHMT2, SIAH1, SIL1, SKIC3, SKIC8, SKP1, SKP2, SLC12A7, SLC18A2, SLC25A17, SLC25A4, SLC25A5, SLC25A6, SLC27A2, SLC27A5, SLC2A5, SLC33A1, SLC37A4, SLC38A2, SLC3A2, SLC9A6, SLK, SMAD1, SMAD2, SMAD6, SMAP1, SMC1A, SMC3, SMNDC1, SMS, SMURF2, SNAP23, SNCA, SNF8, SNRNP200, SNRNP27, SNRNP40, SNRNP70, SNRPA, SNRPA1, SNRPB, SNRPB2, SNRPC, SNRPD1, SNRPD2, SNRPD3, SNRPE, SNRPF, SNRPG, SNU13, SNW1, SOCS2, SOD1, SOD2, SORD, SOS2, SPCS1, SPCS3, SPR, SPRY2, SPTAN1, SPTLC1, SQLE, SRD5A1, SRM, SRP14, SRP19, SRP54, SRP72, SRPRA, SRPRB, SSB, SSBP1, SSR1, SSR2, SSR4, ST3GAL1, ST3GAL2, ST3GAL5, ST6GAL1, STAG1, STAG2, STAM, STAMBP, STAT1, STAT3, STAT5A, STAT5B, STAT6, STIP1, STK3, STMN1, STRADA, STT3A, STUB1, STX10, STX16, STX3, STX6, STX7, SUCLA2, SUCLG1, SUCLG2, SUV39H1, SV2A, SYF2, TAF10, TAF11, TAF12, TAF2, TAF4, TAF5, TAF7, TAF9, TALDO1, TANK, TAOK3, TAPBP, TARS1, TBK1, TBL1X, TBL1XR1, TBP, TBPL1, TBXA2R, TCERG1, TCF7L2, TDG, TECR, TFAM, TFDP1, TFDP2, TFG, TFRC, TGFBR2, THOC1, THOC2, TJAP1, TK1, TKT, TLR2, TNFRSF1A, TOMM40, TPI1, TPP1, TPR, TRA2A, TRA2B, TRAF3, TRAM1, TRIM32, TRIM37, TRIP12, TRMT11, TSC1, TSG101, TSPO, TST, TTK, TUBA1A, TUBA1B, TUBA1C, TUBA3D, TUBB, TUBB3, TUBB4B, TUBB6, TXNDC5, TXNL4A, TXNRD1, TYK2, TYMS, U2AF1, U2AF2, U2SURP, UAP1, UBA1, UBA2, UBA3, UBA52, UBB, UBC, UBE2A, UBE2B, UBE2C, UBE2D1, UBE2D2, UBE2D3, UBE2E1, UBE2E3, UBE2G1, UBE2G2, UBE2I, UBE2J1, UBE2K, UBE2L3, UBE2M, UBE2N, UBE2NL, UBE2O, UBE2Q1, UBE2S, UBE2Z, UBE3A, UBE3B, UBE3C, UBE4A, UBE4B, UBQLN2, UBR5, UCK2, UCKL1, UFD1, UGP2, UMPS, UNG, UQCRB, UQCRC1, UQCRC2, UQCRFS1, UQCRH, UQCRQ, UROD, UROS, USE1, USP39, USP8, UXS1, VAMP3, VAMP4, VAMP7, VAMP8, VAPA, VARS1, VASP, VAV1, VAV3, VCL, VCP, VDAC1, VDAC2, VDAC3, VEGFA, VPS28, VPS37B, VPS37C, VPS45, VPS4A, VPS4B, VTI1B, WARS1, WAS, WASF1, WASF2, WASF3, WBP11, WEE1, WNT6, XBP1, XPA, XPC, XRCC5, XRCC6, YARS1, YBX3, YES1, YWHAB, YWHAE, YWHAH, YWHAQ, YWHAZ, ZNF274, ZYX

Column: pone.0056334.s007.xls-Ago1-Gene_Symbol
Caption: and NB4 cells using different target prediction algorithms (TargetScan, PicTar and miRanda) (Tables S2, **S3**)  Identification of KEGG pathways associated with Ago-protein bound mRNAs and miRNAs in NB4 cell line. See also caption Table S2.(XLS)  Click here for additional data file
Genes (89): ADAM17, AMPD2, ANPEP, AP2S1, ATP2A2, ATP6V0B, ATP6V0C, CACNG4, CCL5, CCNE1, CD40, CDC27, CHRNB2, COX10, CRY1, CTSB, CXCR4, CYP1B1, DBT, DCLRE1C, E2F1, E2F3, EIF2AK2, EIF4E2, EIF4G3, ERCC5, FOLR1, GCDH, GIT1, GSK3A, GTF2H3, GTSE1, HMGB1, HRH3, HSP90AA1, HSP90B1, IL17RA, INPP5A, IRS2, KDSR, LAMP1, LARS1, LYPLA2, MAN1B1, MAP2K3, MAP3K5, MBD4, MSMO1, NDUFV1, NSD2, PDE4C, PDIA4, PDPK1, PDXK, PGF, PIK3CD, PPP2R5D, PRG2, PRKAR2A, PRKCSH, PRPF19, PSPH, PTPN6, RAC1, RBPJ, RPN2, RPS6, RPS6KA4, RXRA, SELPLG, SEMA4C, SETD1B, SF3B4, SHMT2, SMC3, SNRNP70, SPN, ST3GAL2, STAG2, STRADA, TAOK1, TBL1X, TFAM, TFRC, U2AF2, UBQLN4, UNG, WNT6, YWHAB

Column: pone.0056334.s007.xls-Ago2-Gene_Symbol
Genes (465): AARS1, ABCA1, ABCC10, ABCC5, ACOT7, ACSL3, ACTB, ACTN1, ACVR1B, ACVR2B, ADA, ADAM17, ADAR, ADCY9, ADRB2, ALDH9A1, ALG3, AMPD2, ANPEP, AP1S1, AP2S1, APRT, ARAF, ARFGAP2, ARHGDIA, ARPC1B, ARPC2, ASS1, ATG5, ATP2A2, ATP2A3, ATP2B1, ATP2B4, ATP5F1D, ATP5F1E, ATP5MC1, ATP5ME, ATP5MF, ATP6V0B, ATP6V0C, ATP6V0D1, ATP6V0E1, ATP6V1E1, AURKA, B4GALT5, BCAT2, BID, BNIP1, BUD23, CACNG4, CAD, CALM3, CAMKK2, CANT1, CARD8, CASP8, CCL5, CCNB1, CCND3, CCNE1, CD3D, CD4, CD40, CDC25A, CDC25C, CDC27, CDIPT, CDK4, CFL1, CHKA, CHRNB2, CHST12, CISH, CLTA, CLTB, CNOT1, CNOT9, COL4A2, COLGALT1, COMT, CORO1A, COX10, COX5B, COX6A1, COX8A, CRY2, CSK, CSNK1D, CSNK1G2, CST3, CTBP1, CTNND1, CTSA, CTSH, CTSW, CXCR4, CYB5R3, CYBA, CYP1B1, DBT, DCLRE1C, DCP1A, DCPS, DCTN5, DCXR, DDB1, DDIT4, DGKD, DGKZ, DGUOK, DHCR7, DHDDS, DIAPH1, DNAJB12, DNMT1, DNMT3B, DPAGT1, DPM2, DUSP2, DUSP5, DUSP6, DUSP7, DUT, DVL1, DYNC1H1, E2F1, E2F3, E2F4, EBP, ECHS1, EDC4, EFNA3, EGLN2, EGR1, EHD1, EI24, EIF2AK2, EIF4E2, EIF4EBP1, EIF4G3, ELK1, EMD, ENGASE, ENTPD6, ERCC5, EXOC3, EXOC7, EXOSC7, F3, FARSA, FLNB, FLOT2, FOLR1, FOSL1, FZR1, GABARAP, GADD45B, GANAB, GFPT1, GGA1, GIT1, GNA11, GNA12, GNA15, GNAI2, GNB2, GNS, GOSR1, GPAA1, GRK2, GRK6, GSK3A, GSS, GSTP1, GTF2H3, GTF2IRD1, GTSE1, H2AX, H4C3, HCCS, HDC, HERPUD1, HGF, HGS, HLA-C, HLA-G, HMBS, HMGCL, HMOX2, HSD17B10, HSD17B7, HSP90B1, HSPB1, HSPBP1, HSPG2, HYAL3, HYOU1, ICAM3, ICOSLG, IDH1, IDH3G, IFITM1, IFNAR2, IFNGR2, IGF1R, IKBKE, IKBKG, IL17RA, ILK, IMPDH1, INPP5A, INPP5B, INSR, IPPK, IRAK1, IRF7, IRF9, IRS2, ISG15, ITGA5, ITPA, ITPK1, JAK1, JUN, JUND, KARS1, KCNN4, KDSR, KEAP1, KMT5B, KRAS, LAMC1, LCMT1, LDLR, LDLRAP1, LIG1, LMNA, LPCAT1, LPCAT4, LSM2, LSM5, LSS, LYPLA2, M6PR, MAP2K3, MAP3K11, MAP3K3, MAP3K4, MAP3K5, MAT2A, MBD4, MBOAT7, MCAT, MCM5, ME1, MGRN1, MICB, MIF, MKNK2, MMP14, MMP9, MRC2, MSMO1, MVK, MYBPC3, MYH9, MYL6, NAGK, NCOR2, NDUFA3, NDUFA7, NDUFA9, NDUFB2, NDUFB8, NDUFC1, NDUFS8, NDUFV1, NFKBIE, NFYC, NLRX1, NME4, NPLOC4, NSD2, NSFL1C, ORC6, OS9, PAX8, PDE4A, PDE4C, PDPK1, PDXK, PECAM1, PER2, PEX11B, PEX16, PGAM1, PGF, PGLS, PI4KB, PIK3CB, PIK3CD, PIP4K2B, PIP4K2C, PKMYT1, PLCB2, PLCB3, PLEKHO2, PLOD3, POLD2, POLE, POLR1B, POLR1C, POLR1D, POLR2A, POLR2C, POLR2F, POLR2G, POLR2I, POLR2L, POMT2, PPP1CA, PPP2R5A, PPP2R5D, PPP3CA, PPT2, PRDM4, PRF1, PRG2, PRKAR2A, PRKCB, PRKCSH, PRPF19, PRPF40A, PRPF6, PRPF8, PRUNE1, PSMB1, PSMB5, PSME2, PTCRA, PTGER1, PTPN6, PYCARD, QDPR, RAB11FIP2, RAB13, RAB5B, RAB5C, RAC1, RAD23A, RALA, RALGDS, RAPGEF3, RARA, RBPJ, RBX1, RFK, RHOD, RHOG, RHOQ, RNF125, RNF41, RO60, RPA3, RPL18, RPL28, RPL35A, RPL39, RPLP1, RPN2, RPS28, RPS6KA1, RPS6KA4, RRBP1, RUNX1, SART1, SDC4, SDHA, SEC24C, SELPLG, SEMA4C, SETD1B, SETD2, SF3A2, SF3B1, SF3B3, SF3B4, SF3B5, SFN, SGK1, SH3GL1, SHMT2, SIL1, SKIC2, SKP2, SLC11A2, SLC9A1, SLC9A6, SMURF1, SMURF2, SNRNP200, SNRNP70, SNRPA, SOCS1, SOCS5, SORD, SPHK2, SPN, SPTAN1, SRM, ST3GAL2, STAG1, STAT1, STAT5A, STIP1, STRADA, STUB1, STX12, STX6, SUV39H1, TAF11, TAF4, TAF5, TAF6, TALDO1, TAOK1, TAOK2, TAP1, TBL1X, TCIRG1, TDG, TECR, TJAP1, TNFAIP3, TNFRSF1A, TPP1, TTK, TUBA1B, TUBA3C, TUBA3D, TUBA4A, TUBB3, TUBB4B, TYK2, U2AF2, UBA1, UBE2I, UBE2L6, UBE2O, UBE2Z, UBE4A, UNG, USP8, VAMP3, VCP, VDAC3, VPS37C, VPS4A, WARS1, WAS, WEE1, WNT6, WWP2, XYLT2, YES1
